Paper: PMC11148543
Gene lists read by software from the paper's tables and supplementary files (Rummagene). Names were converted to human gene symbols, whatever the organism studied; row order is not kept.

Column: can-23-2640_supplementary_data_suppsd.pdf-13-A
Genes (38): IER3, COL6A3, MUSTN1, S100A10, DNAJB1, ACTG2, THY1, UACA, STEAP4, BCAM, FGF7, APOE, TMEM176A, SERPINE1, COL1A1, CXCL8, TAGLN, CCL21, CFD, ADIRF, NET1, ACTA2, RGS16, FN1, PLXDC1, MYH11, MARCKSL1, MMP9, CYGB, RERGL, OLFML3, CCL19, IGFBP3, MXRA5, CXCL2, SORBS2, HSPA1B, FABP4

Column: can-23-2640_supplementary_tables_suppst.xlsx-Supplementary_Table_S5-Supplementary_Table_S5_Dissociation-associated_gene_set
Genes (137): LITAF, DNAJB4, HSPA8, TPPP3, HSPA1A, GCC1, MAFF, ARID5A, OSGIN1, TPM3, ERF, ERRFI1, BHLHE40, SKIL, HSPE1, FOS, GADD45G, ZC3H12A, ITPKC, NFKBIA, EGR1, BRD2, PPP1CC, IFRD1, WAC, MCL1, MYADM, DUSP8, DUSP1, DDX3X, HSPB1, IL6, TRA2A, ANKRD1, KLF9, PDE4B, TNFAIP3, DNAJB1, MAFK, HSPH1, BTG1, PHLDA1, CCNL1, SOCS3, GEM, SDC4, FOSB, PXDC1, ACTG1, RAP1B, ZFP36L2, TUBB4B, TRIB1, ATF3, NPPC, OXNAD1, MYD88, DDX5, CSRNP1, CEBPD, MYC, HSP90AA1, EIF1, SLC41A1, RIPK1, IRF8, STAT3, TNFAIP6, ZYX, SQSTM1, NOCT, IER5, BTG2, RASSF1, IER3, DCN, NFKBIZ, RHOB, NCOA7, SRSF5, ZFAND5, PPP1R15A, JUN, ZFP36, KLF6, PNP, HSP90AB1, SERPINE1, TUBB6, SLC10A6, UBC, CEBPB, NCKAP5L, KLF2, GADD45A, H3-3B, HIPK3, SRF, SRSF7, DNAJA1, SBNO2, ERFE, CEBPG, ODC1, IRF1, ZFP36L1, ID3, TIPARP, RHOH, SAT1, KCNE4, EGR2, IER2, DES, ATF4, IDI1, SLC38A2, CCN1, PNRC1, TAGLN2, TRA2B, PER1, MIDN, KLF4, JUNB, USP2, CXCL1, EIF5, PCF11, HSPA5, NOP58, JUND, HSPA1B, LMNA, NR4A1, FOSL2, BAG3

Column: can-23-2640_supplementary_tables_suppst.xlsx-Supplementary_Table_S8-Unnamed_1
Genes (373): KRT5, IGFL1, COXFA4L2, TGFB1, C11orf96, TYRP1, A2M, HLA-DPA1, CCN3, MGST1, COL4A2, HOPX, SERPINB3, ITGB2, LY6D, CD83, CD8A, PCSK2, CD2, KRT14, CNN1, BACE2, QPCT, TYR, COL15A1, PDZK1IP1, MATK, NKG7, RGS2, AEBP1, CST7, MAOB, GZMH, LGALS7, NQO1, XCL1, DCT, SCGB2A1, PERP, CD19, SYNM, KRT2, SLC12A2, COL17A1, CCL14, DSP, ECRG4, KRT6C, RBP1, PTPRC, RARRES1, DEGS1, KLRB1, NCF1, PTPRCAP, AIF1, PDLIM4, SCGB1D2, TSC22D1, MIEN1, PECAM1, CLDN3, CLDN10, IGFBP7, XCL2, KLRK1, HLA-DQA2, DMKN, SPARCL1, SLPI, COL12A1, EDNRB, IL7R, MCAM, PTGDS, SPINK5, RGCC, DSG1, IL19, CDK4, CTSK, ASS1, AGR3, FTL, CD69, RBP7, GNG11, LYZ, LTF, CCL28, CTHRC1, CD247, COL3A1, GNLY, HLA-DRB1, MYLK, GJA1, VCAN, IL1R2, CD68, CD93, SCUBE2, C1S, LTB, COL11A1, KRT18, CLU, PKP1, CTSW, PLXNC1, AQP3, CDC42EP3, APOC1, KLF2, HLA-DRB5, GDF15, FCMR, TYROBP, KRT15, FABP5, COL6A3, HLA-DRA, PIP, TMEM154, PRELP, RCAN1, CLDN4, BGN, GJB2, FLT1, SPARC, DUSP2, COL18A1, THEM5, FN1, MUSTN1, CST1, S100A2, ACKR1, TPM1, TCIM, TCL1A, LCK, ELF3, GZMK, SNORC, TRPM1, HMOX1, GPM6B, CCL4, CCL20, EGFL7, APOD, MDK, SLC39A6, COL5A2, KRT1, SPP1, CCL3L1, OSTM1, SLURP1, KRT6A, HSPG2, IL1B, COL4A1, CALCRL, SPOCK2, ITGB4, STAC2, CD24, CCL3, S100A14, SNCG, KLRD1, MS4A6A, IL2RB, SNCA, FBXO32, XBP1, KRT16, MGP, NNMT, JCHAIN, PDLIM3, LAPTM5, COL1A2, COX6C, RARA, SELL, RAMP3, POSTN, VWF, ZG16B, HLA-DMA, S100A9, CCL27, CD52, PMEL, SAA1, KRT6B, KRT17, EPCAM, ACTA2, DSC1, CD37, SCGB2A2, KIT, CD79A, CYB561A3, TIMP1, HLA-DQB1, FCER1G, MS4A1, TFF1, MMP3, PRF1, LHFPL6, CD3G, GMPR, ENG, ANKRD30A, CD74, FMN1, KRT8, LOC102723407, CXCR4, CHI3L1, GABRP, COL5A1, CD14, TAGLN, CD3E, PTN, MUCL1, RNASE1, FABP4, MMP2, LAMB4, SOX18, SPI1, LYPD3, SAA2, CD79B, MMP7, DCN, CPE, CORO1A, C1QA, IL32, SFN, IGFBP6, SLC25A37, ERBB2, NHERF2, KRT19, IL2RG, COL6A2, AQP5, ACTG2, S100A8, TFF3, SPRR1B, TPM2, SYT8, SERPINB4, GZMB, IFI30, HVCN1, SFRP1, MLANA, KLF5, HLA-DPB1, CTSB, GATM, TM4SF1, PSMD3, ADGRL4, AQP1, LUM, COL6A1, COL7A1, KRT23, C1QB, MT2A, GRB7, ADIRF, MUC1, PDLIM1, PDGFRB, LYPD1, WFDC2, S100A7, CLEC14A, MFSD12, ESAM, SFRP2, KLK10, BANK1, MIA, SOD3, CLDN1, HSPA6, PLVAP, AGR2, MYO5A, NCOA7, ID4, FCGR3A, CALML5, PLP1, MMP1, ECSCR, CD3D, HLA-DQA1, PPP1R14A, CRYAB, FRZB, APOE, CALD1, VPREB3, AZGP1, RAC2, C1QC, MITF, CCL5, CDH5, GZMA, THY1, CD34, AHNAK2, DST, TP63, CD7, CX3CR1, TSC22D3, SCPEP1, KRT7, HCST, NR2F2, DSC3, CAPN3, GSTP1, KRTDAP, LGALS7B, TACSTD2, EFHD2, MYH11, MMP11, CXCL14, TXNDC17, FGFBP2, CSRP1, SBSN, RARRES2, NR2F1, KRT10, CLDN5, ANXA1, TNC, CCDC80, RGS5, COL1A1, SERPINA3, KLRC2, GJB6, MYL9, RAMP2, GPR143, SLC24A5, THBS1, EDN1, TNFAIP3, LIMD2

Column: can-23-2640_supplementary_tables_suppst.xlsx-Supplementary_Table_S13-Unnamed_1
Genes (1610): SH3KBP1, PRDM1, MAPRE2, LBH, TMEM167A, HSPB2, HDLBP, TM4SF1, NTMT1, TPBG, OSTC, PGM5, RGS16, ARHGAP6, MRC2, ITGA7, CLMN, SLC40A1, PABPN1, PIM3, PARVB, KCTD11, NEURL1B, LAMA5, FOSL2, ACKR4, CTNNA3, NCOA7, WWP2, GYPC, FXYD6, BORCS7, NES, MICAL1, NTF3, RCN3, PPP1R12A, TMEM256, GRM8, OAS2, RNF150, PRKAR1A, COLEC11, ATP5MC3, BNIP3L, CXCL3, ADGRE5, MMP11, EDIL3, LSP1, RCAN1, UBE2S, ATPAF1, PDLIM4, PPIC, NCKAP5, ZC3H12A, EVL, ZYX, CSRP2, LAYN, PEAK1, MEF2A, CNDP2, ENO1, CX3CL1, NUPR1, SMIM12, CCDC71L, ADGRA2, CPED1, CD63, CTSK, ARHGDIA, CITED2, STK17B, PALMD, FBXO32, COL15A1, NT5E, MIF, TMSB4X, CTSH, CLIP3, ELOVL1, RIPK2, INKA2, LAMB1, SMARCB1, CASQ2, NFKBIA, EVA1B, CD36, ABL2, CDS2, TWIST1, TRPC6, CDH11, PCBP3, ENDOD1, GOLM1, MT2A, INMT, PTGER1, GBP2, IFI16, DACT3, FBXL22, EEF2, SLC7A5, BMP1, EFEMP1, TGFB3, ARHGEF17, SLC8A1, PAPSS2, COL4A1, SWAP70, LGI4, CPE, HMGN3, NDRG2, PLN, CAP2, COL6A2, TMSB10, ZMIZ1, MYOM1, FAU, GOLT1B, PTGER3, RGS2, CABP1, CHRD, MGLL, ZNF532, FCHSD2, NPTX2, SEC61G, SERINC1, HTRA1, SOX4, TACC1, CALU, DCLK2, NUAK1, ARID5B, RBP5, SLC39A14, SELENOP, TNC, PROCR, PAMR1, VIPR1, SEC13, FAM20C, SCN4B, TIMP3, GADD45B, PCGF5, EPHA2, FXYD5, TCIM, PARP14, MYOCD, DKK3, SGK1, PPM1L, PLEKHH2, LTBP1, RNASEH2C, ODF2L, LEF1, EFNB2, NAV2, C1orf54, C1QTNF5, FZD4, ISYNA1, TNS2, CD68, NTRK2, LMO4, PRXL2A, CLIP2, PDK4, MMP14, PEBP1, THBD, DNAJA1, RASD1, ARHGAP10, FHL1, NACA, C12orf75, ACTR2, IGFBP2, OGFRL1, BHLHE40, P4HA2, VGLL4, GPX7, RELB, LAMC1, PPIB, MANF, PNPLA2, EDNRA, CHCHD10, GBGT1, CYP7B1, RFXANK, UBA7, SPRY2, MDK, IAH1, DOCK10, SPON2, PDLIM3, DCBLD1, APOE, TLE2, NR4A2, PKM, CAVIN2, MEF2B, LPL, CD9, BEX3, NHSL2, HEG1, RGMA, SORBS1, SETD7, BMP2, VGLL3, RERGL, UBA2, MSANTD3, PAG1, NFIL3, LDAF1, TBC1D1, IER2, LAMC3, VIM, S100A6, SERPINE1, TCEA1, TNFAIP3, OAF, CCN5, CCDC80, ANXA6, HSD11B2, RASSF3, NGFR, ATF4, BTG1, HOPX, AKAP12, LIMD2, TMEM14B, L1CAM, XBP1, ISOC2, PSIP1, RGS10, STEAP4, SMC4, SNTA1, CLK1, SBSPON, COL6A1, FAT1, COL25A1, STC2, WDR1, NFKBIZ, KANK2, GNAI1, NHERF2, CYGB, TNFAIP6, MGP, THBS1, GPC1, MBNL2, EPN2, CACYBP, ARL2, CLEC3B, MMP19, KITLG, EGFL7, CALCRL, LTBP4, PMEPA1, SOD2, TSPAN11, NRP1, SH2B3, NOCT, UACA, PLSCR3, RHBDL2, CD40, TIPE1, MXRA5, MOB2, LMAN1, ITM2C, NHLRC3, PIM1, SEMA6D, SASH1, PTGES, ELN, ADAMTS4, ITPRIPL2, GOLIM4, APOC1, FDFT1, TSPAN15, AOPEP, PANX1, SEPTIN7, LAMB3, IL6, FRY, MEF2C, C1QTNF6, SMIM3, CTSF, ID4, ADAMTS14, RNASE4, QPCT, MAP3K7CL, SNX6, CAMK2N1, C1S, PLAT, TSHZ2, ZFP36, ADAP2, SLC6A9, CLSTN2, MMP16, BRI3, JUNB, ARHGAP28, TGFBR1, TNFSF12, PXDN, ARF4, TGFBR2, PTGER4, SHC1, TMEM204, CDC42EP5, COL12A1, MCL1, WARS1, LDOC1, RGS4, MSC, CBX6, SLC2A1, CLU, MGST3, ARHGEF7, BMP8A, PROS1, NRIP2, NPDC1, NR4A3, TXNIP, RBMS1, COL4A2, FRMD6, GEM, EDNRB, PFKFB3, ECHDC2, MYLK, NDUFA7, INHBA, ERO1A, SUSD2, DCLK1, ICAM1, TNFRSF1B, OAZ2, DYNC2LI1, GPR20, MAP1B, ACTN4, S100A4, VCAN, PLP2, RAD23A, IGFBP5, FCMR, TFPI, CAMK2G, MARCKSL1, PPEF1, COL6A3, TNS3, GPSM3, TMBIM4, ADGRF5, FLNB, SEPTIN9, CHIC2, HSPA2, HAS2, FAM13C, RXRA, TSPO, TLE5, CSRNP1, FLT1, STK38L, RBPMS, PTMA, CLEC11A, LCP2, KDELR1, CLSTN3, TNFRSF1A, SLIT3, NDUFB9, PLOD2, REM1, EIF1, PDIA3, NR2F1, TBX3, GALNT2, ADAMTS5, PGK1, SSRP1, MLEC, PLAUR, GPR4, TRIM47, H2AJ, PLOD3, TDO2, ARHGEF25, ATP2B4, TMEM119, FBXL13, PTGFRN, CTSL, EPHX1, EMCN, ABCA1, SLC6A1, SUSD5, PSME2, ASAP1, TREM1, IL34, WSB1, CNR1, ATF3, MCHR1, ZNF385A, TXNDC5, PCED1A, MMP9, PPP1R14A, PLPPR4, ISG20, S100A10, KLF6, AEBP1, GMFG, HLA-B, EGR1, LPCAT3, NR3C1, DAB2IP, CALD1, KALRN, SNED1, LRRFIP1, PAPPA, ACP5, GPX4, CA2, PM20D2, COX20, SAT1, GFRA1, NME3, EFNB1, EMP3, AIF1L, SLN, GRN, CLIC1, RERG, ITGA3, REEP3, WTAP, NBEA, TUSC3, SERP1, ST3GAL1, DNAJB4, ING1, DHRS7, MDFIC, TIMP2, BCL6, P3H1, DDR2, KCNMB1, TP53I11, SSR2, AHNAK, RAP1B, ANXA5, IFITM2, AHR, IFNGR1, WIPI1, PDIA4, PPP1R15A, IFRD1, ADIRF, ARHGAP26, F10, AFAP1, MX2, ACAN, ADI1, PHACTR2, GLDN, CFL1, PCBP1, CCL19, TJP1, ZBTB16, COL4A5, ZFHX3, IL24, SERTAD1, FAM107B, MMP28, MT1F, ITGA5, LURAP1L, DNAJB1, MAP3K8, PGM3, HSPA8, RGS5, IGFBP6, COX7C, MRPS6, IER5L, SLC7A2, SPTBN1, NABP1, ITSN1, COL1A2, TM9SF2, SLX9, CXCL9, PLAU, SGIP1, CREB3L1, PLK3, LDB3, NTRK3, CAV1, C4A, H1-10, NRARP, DMD, TPM1, MYH11, ADA, ZFAND2A, PCSK5, PSMB10, HSP90AA1, HSDL2, TMEM87B, STAT1, NDUFA3, HYOU1, KCNJ8, LRRFIP2, EPSTI1, AMIGO2, HEY2, CFL2, IGF2, PTK2, GGT5, IL1B, GSTP1, EBF2, CTDSPL, GSTO1, MICAL2, VAMP2, FSTL1, COL21A1, BACH1, FTH1, HNMT, SPRY1, SRSF5, GTF2I, STK17A, CYB5R3, PPIF, XAF1, AFAP1L2, MRPS24, CKB, ARHGAP15, ADCY6, PNRC1, HES4, ADAMTS10, ITGA8, GRINA, CIRBP, GADD45A, TMEM176A, ENG, SH3BGRL, MCAM, SLC3A2, H4C3, BTG2, CTXN1, FCGRT, ERBIN, PCDH1, CHN1, LAPTM4B, SLCO1C1, ST3GAL2, FSCN1, MTHFD2, KCNA5, CNN1, MAGED2, NID1, CCNI, SHMT2, TOM1, VKORC1, STING1, CST3, ENTPD3, RASD2, SQLE, MAGEH1, NDRG1, PRKAR2B, EMILIN1, DAB2, ANO1, GNG2, TUBB6, RND3, DUSP14, COXFA4L2, SQSTM1, NTN4, NBEAL1, HMOX1, EPB41L2, CAVIN1, IFIT2, PPP1R12B, CSPG4, TPPP3, QPRT, TRIM22, NEXN, ANP32B, CBLN4, LGALS3, MME, NID2, ARHGAP17, BICC1, CCN4, BMERB1, CD74, IFI6, SH3D19, COX6A1, CCDC107, ACTG2, AMOTL2, MSRB3, SARAF, ITGB1, CREG1, CFD, MAP2K3, MAF, GRIP2, SH2D3C, DBI, DGKG, ADH1B, ROCK1, PSME1, ETS2, CAMTA1, OSTF1, MUC3A, BAG3, OLFML2B, PHLDB1, SLC16A3, ITIH5, CADM1, C4B, HCFC1R1, PGLS, CDKN1C, CDC42BPA, SPATS2L, RAPH1, EGFL6, SEPTIN6, COL7A1, KCTD12, IGFBP4, ABCA8, NINJ1, HIC1, DOCK8, RCN1, PRDX3, HSP90AB1, CHRDL1, FARP1, RAB13, UQCRB, GPX3, TAF1D, PPM1K, NDFIP1, RHOB, ACTN1, SDF2L1, VCAM1, PEA15, OR51E1, GLG1, COMMD6, MFAP2, EGR2, ARPC2, TMEM131L, ID2, MAP7D3, ASAH1, GNAS, PPDPF, SAV1, DDIT4, RPN2, CCDC102B, TNXB, SLC25A37, C2CD4B, BST2, ARHGAP21, BTG3, TMED9, DUSP1, LZTS1, EFEMP2, PRNP, SORBS2, RRBP1, YIF1B, AGTR1, CD81, ANGPTL2, ADAM33, ASB2, G0S2, SORBS3, POMP, LGALS1, CNGA1, MYO1B, IFI44, SERPINH1, IL1RAP, LACTB, NGF, COL16A1, NBL1, RUNX1, SYNGR1, UGDH, MYDGF, TOMM7, OSBPL10, PRRX1, C1orf198, ASXL1, ENC1, HLA-C, RELL1, MXRA8, AVPR1A, RARRES2, TRIM8, FLNA, IRF1, ATP5MK, CRIP1, MT1M, ISLR, MX1, KHDRBS3, LFNG, NUDT4, VAMP5, GABRD, LIMA1, C1RL, HSPG2, RBP1, PERP, HEYL, MYC, MRPL33, PIP5K1B, DNAJB9, RAB31, GAPDH, TPI1, VSIR, SOCS3, FRMD4A, P4HA1, TCEAL9, ZFYVE21, CCDC3, SELENOW, PRDX4, KLHL23, FADS3, ZCCHC24, FMO3, FBLN1, ELAPOR2, MYH9, CD44, PDLIM7, TES, IER5, SH3BGRL3, MATN2, GPM6B, ANAPC16, ZFP36L2, SLC75A1, IMPDH2, CCL3, IMMP2L, FN1, RHOC, ANKRD37, TGIF1, PHLDA3, NNMT, GLUL, SMAD7, RALGPS2, PLS3, APCDD1, TRNP1, CCL26, TENT5A, CRIM1, DNAJC15, ACTB, NR1D1, NTM, TNFRSF11B, SUCNR1, LYPD1, IFIT3, IGFBP3, CALM2, LIMS1, FXYD1, EMILIN2, CSRP1, SCARB2, PLEKHG2, APPL1, ADISSP, ANGPTL1, ZFP36L1, TIPE3, IL6ST, CSGALNACT1, USPL1, ITPK1, PHGDH, LDHA, BAMBI, MTLN, MAZ, DMPK, TSPAN5, RGS6, ARL4A, TECR, RAMP1, LAMA3, HIGD1B, FAM89A, OAS1, F2R, GRAMD1A, CCN2, YWHAQ, PTP4A3, SYNE1, S100A13, SEC31A, DUSP5, DTNA, GNA11, SYTL2, SULF1, GAS6, MAFF, ACKR3, ATP5ME, MRTFB, BGN, PLPP3, CKAP4, ATP1B2, TRIB3, GBE1, RGL3, ANKRD29, EMP1, APLNR, MAP3K20, CDKL5, ESAM, SYNM, DPYD, TINAGL1, UBE2D3, EPB41L1, PMAIP1, CRIP2, NRP2, WTIP, RNF128, DTWD1, HES1, YBX3, ZFAND1, PDE5A, NFIB, PBXIP1, AGPAT5, ETS1, FOS, SPEG, PIK3R1, PDE9A, ARPC1A, MDFI, DUSP6, RGS3, ISG15, CAPZA2, HLA-A, RPN1, CP, NAMPT, ATP1A2, SLC39A7, BIRC3, AKAP1, PHLDA1, MMP2, BNIP3, P2RY14, CTSD, BASP1, ANXA1, TNFAIP2, BACE2, CH25H, NPNT, CYBRD1, CDC42EP2, CD99, CYTH3, LRRC59, BICD1, COL27A1, TNIP1, SRC, PIEZO2, IL1R1, PSMB9, PARVA, SERPINF1, SEC61A1, CHURC1, CYP26B1, JAG1, SVEP1, TSC22D1, FAP, HSPA1B, TNFSF10, ISCU, SLC38A1, GPRC5C, CTSZ, DIPK1A, PPP1R10, PARM1, MTG1, BRD2, CCL21, DECR1, CALR, RASL12, LY6E, AOC3, PSAP, TMEM176B, FRZB, LIF, NOTCH1, LMOD1, LOXL1, LTBP3, NPC2, FABP4, GPC3, CCL2, ITGAV, TSPAN4, KCNT2, H1-2, ZNF703, HACD1, MAP1LC3B, MT1X, SLC38A11, CMTM3, DST, TMEM263, IFI30, SRRM2, FHOD1, WNT5A, CTSB, PXDNL, EPS8, ADAMTS12, HSPB6, SYNPO2, P4HB, GPR176, EIF4A2, TSPYL2, ADAM12, RASGRP2, ADGRL3, VSTM4, SYNGR2, CKMT2, DEPP1, PCYOX1, CHD9, RARB, PTPA, C2, SPRY4, LIN7A, ADCYAP1R1, SBDS, NR1H3, SRPX, HGF, LMCD1, ELL2, IKBIP, HSPH1, C1orf122, SMARCD3, CKS2, ZNF217, PTPN9, GUCY1A1, MYL9, SYNE2, OSBPL1A, GJC1, SPRED1, APLP2, C11orf96, NIBAN1, FKBP5, CXCL2, RNF152, PRF1, CRISPLD2, SLC38A2, HYI, TMEM165, NPY1R, IFI27, NR2F2, PTPRE, BCL3, PRSS23, EPAS1, CDK18, VPS13D, EFHD1, RHOBTB3, CFAP69, RAP2A, ANGPT2, CD55, TNFRSF6B, MLLT6, VEGFA, PRELP, FMO2, LIFR, LAMA4, EBF1, ADAMTS9, HILPDA, CCR10, HSPA5, OSBPL9, CD151, ANGPTL4, ACVRL1, S1PR3, HM13, RNF213, PLTP, MRPL36, ANKRD10, C8orf88, SUB1, CHLSN, SELENOM, LGALSL, MT1E, OSBPL8, SGCA, GNG11, ENAH, SELENBP1, THY1, MARCKS, CCN1, SURF4, TRIB2, PFDN5, SPARC, NICOL1, KMT2A, PPFIBP1, EEF1A1, INAFM1, AP2S1, PLOD1, SOD3, VASH1, H3-3B, TRIB1, OLFML2A, CHD4, CYFIP2, SMAD3, CBX3, ANPEP, COL14A1, HMGN2, PRRX2, TGFBR3, CHST2, ALDOA, ESD, CBLB, ZDHHC1, TAGLN, PLIN3, CCL8, HSPB8, UBC, TRANK1, CHSY3, NR4A1, COBLL1, CDCA7, POLR2A, TCAF1, SPNS2, SEPTIN11, STAT3, RAB9A, PLXND1, C1QTNF2, CA12, ECM2, COX17, LDHB, CPXM1, CDC42EP4, PCDH18, DMRT3, ADRA2A, MEST, FBN1, CRYAB, RNASET2, SLMAP, ARL6IP5, ITGA4, SLC25A4, UGCG, OAS3, FGF7, ZEB1, RESF1, LPP, RUNX1T1, MGAT1, LDB2, WFDC1, SYNPO, ITIH3, CSF1, LHFPL6, GBP4, CXCL8, ADAMTS1, APP, SRP14, FKBP10, ARHGAP18, DENND2A, PMP22, PTPN6, MEOX2, ECEL1, RDH5, LAPTM4A, COL5A1, CACNB2, ROMO1, TAP1, CDH6, LUM, ARHGEF10L, IFITM1, HSPD1, PDIA6, IRAG1, LIMS2, CAV2, GUCY1B1, ALDH2, ABLIM2, NME1, LGMN, SLC25A5, LRRC10B, ALDH16A1, AK1, PAWR, APBB2, ITGA1, MAP4K4, IBSP, SMOC2, LRP1, ABCA6, ENSA, PTK7, COL1A1, NOL3, TNFRSF21, ARHGDIB, YPEL3, ABTB1, CTHRC1, SLCO3A1, OSMR, FJX1, F3, RFTN1, UBD, SSR3, FHL2, CYBA, MGST2, CD276, DACT1, HSPA6, AGT, NAV1, FGD4, CEBPB, TGFB1I1, PLIN2, SPTB, SNRPD1, DNAJA4, NFASC, COXFA4, WNT6, NFIX, NDUFB2, TACC2, IFI44L, KDELR3, HSP90B1, CTSC, ERRFI1, SERF2, CFB, AKAP6, POSTN, TESC, RYR2, ARID1A, DSTN, HSPB1, TNS1, DDIT3, KCNAB1, FILIP1, SOCS1, BTN3A2, PDLIM5, KCNE4, FOSB, MAGED1, KLF2, NCK2, CD302, GPX8, SSTR2, TPM2, INF2, SKP1, POU2F2, NDUFC1, PURA, MXRA7, HLA-E, ADM, TNFRSF12A, ANK2, SSBP2, JUN, SLC29A1, FKBP9, AHCYL1, CARD16, KIAA0040, UBALD2, ZEB2, LITAF, DOCK6, MT1A, MEDAG, EML4, PCBD1, DPYSL2, RBPMS2, PLXDC1, ITGB5, RASL11A, BID, TMEM45A, SLC2A3, LGALS3BP, PI15, PDGFRB, VCL, ARHGAP24, CCNL1, NET1, COL23A1, TCEAL4, GUCY1A2, DBNDD2, ARRDC3, ZNF618, TMEM47, COL5A3, COX4I2, OLFML3, ARPC3, ENTPD1, NDUFB1, ADAMTS2, GPNMB, FHL5, FSTL3, NRGN, SPARCL1, WNT2, VMP1, CERCAM, STEAP1, PODN, COL5A2, HERPUD1, MYO10, PHLDB2, CHST11, COX14, ADCY4, SNAI2, CRTC3, PGF, RAI14, COL3A1, NOP53, NECTIN2, RRAS, LAP3, PLAC9, IL32, ANXA2, TAX1BP3, PHLDA2, MOCS1, RAB32, REV3L, LOX, COL18A1, PRKG1, UPP1, CDKN1A, MRGPRF, HSPA1A, IER3, NFIA, METRNL, KLF9, CD4, CABIN1, ZNHIT1, CHST15, C1R, PDE3A, IL3RA, SLIT2, THBS2, ECRG4, PPARG, RABGAP1, TCEAL3, PCOLCE, SERPING1, BAX, DNAJC1, SSPN, SPHK1, ZBTB46, FKBP7, HSPE1, BCAP29, NAXE, SCIN, HEY1, TAF10, ADCY3, SNTB2, KDELR2, NREP, FAM162B, SORT1, ADD3, CCND2, ELL, COX6C, TUBA1C, MUSTN1, PICALM, VEGFB, BCAM, MFAP4, UBE2L6, GPAT2, NLGN2, MESD, ROBO1, FTL, NFATC4, ASPN, JPH2, SYPL1, HMGN1, CCL13, BST1, MICALL2, ODC1, PFN1, GALNT16, TCF7L1, CYB5A, PPIA, ANKRD28, UBB, CXCL12, TTLL7, CFH, COX7A2, H1-4, MYL6, MYBBP1A, SEMA5A, ECM1, PALLD, DCN, CLEC2B, CEBPD, CREB5, CAVIN3, SNCG, UNC5B, CDK2AP1, TMEM38B, TIMP1, UQCRQ, TMOD1, DCBLD2, FABP5, FMOD, SUMO3, ABCC9, CDH13, CD248, JUND, SDC2, ENPEP, FOXO3, HIF1A, FAM114A1, ECE1, RCAN2, HS3ST3A1, PTP4A2, NAA38, TUBA1B, CFI, SERPINI1, SSR4, LOXL2, ID1, ILK, NFATC2, MFGE8, EMD, SNAI1, DLC1, HRH2, PLEKHG3, PCSK7, PLPP1, ACTA2, INPP4B, AGRN, IFIT1, SERPINE2, S100A11, SEC62, RRAD, MAP1LC3A, C1QTNF1, WDR86, TMT1A, RBM24

Column: can-23-2640_supplementary_tables_suppst.xlsx-Supplementary_Table_S14-Unnamed_3
Genes (5): STMN1, COL3A1, COX5B, MARCKS, C3

Column: can-23-2640_supplementary_tables_suppst.xlsx-Supplementary_Table_S14-Unnamed_4
Genes (5): COL5A2, EDN1, COMP, IDH1, RPA2

Column: can-23-2640_supplementary_tables_suppst.xlsx-Supplementary_Table_S14-Unnamed_5
Genes (5): ATP5ME, CAPN5, VEGFA, CDCA8, FN1

Column: can-23-2640_supplementary_tables_suppst.xlsx-Supplementary_Table_S14-Unnamed_6
Genes (5): CDC20, COL6A3, TF, DUSP5, NDUFC1

Column: can-23-2640_supplementary_tables_suppst.xlsx-Supplementary_Table_S14-Unnamed_7
Genes (5): SLC25A4, ETS2, SPARC, MMP7, KIF2C

Column: can-23-2640_supplementary_tables_suppst.xlsx-Supplementary_Table_S14-Unnamed_8
Genes (5): NASP, THBS2, CPQ, CEBPB, ETFA

Column: can-23-2640_supplementary_tables_suppst.xlsx-Supplementary_Table_S14-Unnamed_9
Genes (5): COL1A2, GSN, ECI1, LDLR, CDKN2C

Column: can-23-2640_supplementary_tables_suppst.xlsx-Supplementary_Table_S14-Unnamed_10
Genes (5): CALD1, USP1, COX4I1, S100A1, SAT1

Column: can-23-2640_supplementary_tables_suppst.xlsx-Supplementary_Table_S14-Unnamed_11
Genes (5): ZC3H12A, COL5A1, RHOT1, DEPDC1, KLK8

Column: can-23-2640_supplementary_tables_suppst.xlsx-Supplementary_Table_S14-Unnamed_12
Genes (5): CXCL1, ANP32E, VIM, CTSB, UQCR11
